Paper: PMC6433477
Gene lists read by software from the paper's tables and supplementary files (Rummagene). Names were converted to human gene symbols, whatever the organism studied; row order is not kept.

Column: DESC-22-e12739-s002.xlsx-Table_1-gene_name
Caption: cut‐off of 0.05 and an absolute Δβ >0.05 or 5% (‘high confidence’ CpGs; Table **S1**)  Click here for additional data file
Genes (77): ADAMTSL1, AMT, APOL1, ATXN3, C22orf15, CAPZA3, CCDC88B, CCND1, CDH5, CFAP46, CIMIP1, CLEC12B, CLXN, CRYGD, CUEDC1, CXCL5, DHX32, DLX5, DMRT3, EFCAB11, ELAVL4, ESRRB, EVI2B, FCRL1, FOXL1, FRMD4A, GNAS, GNPDA1, GPR62, HTN3, HTR1D, IBSP, IGF2, ITGBL1, ITLN1, IYD, KBTBD7, KCNA10, KCNK3, KRT13, KRTAP13-1, KRTAP9-4, LIFR, LRRFIP1, MMP10, MYO16, MYO1H, NR1I2, OTOF, PAEP, PARP9, PAX1, PDE6A, PI15, PNMA1, PRDM14, PROM2, PRUNE2, RIMS2, RNF207, SCGB1D1, SCNN1A, SGCG, SLN, SOST, SPATA33, SPINK7, STPG4, TFAP2B, TLK2, TRIM63, VAMP5, VWA5B1, WDR24, ZFYVE19, ZNF572, ZNF581
